Paper: PMC5509998
Gene lists read by software from the paper's tables and supplementary files (Rummagene). Names were converted to human gene symbols, whatever the organism studied; row order is not kept.

Column: EMBJ-36-2146.nxml--Upstream_regulator
Caption: microarray analysis also revealed that the expressions of several thousand genes (3,220 genes at 2**4**)  Upstream analysis 24 h after the T13 injectionCSF2EP400E2F1E2fVegfEstrogenCephaloridineFOXM1CDKN1A1‐alpha, 25‐dihydroxy vitamin D3RbIRGMFulvestrantSMARCB1PTF1ABNIP3L
Genes (9): BNIP3L, CDKN1A, CSF2, E2F1, EP400, FOXM1, IRGM, PTF1A, SMARCB1
